Source: Rummagene, which extracts columns of genes from supplementary tables. Genes are given as human symbols even where the study used another organism, and not in the table's order.

Genes (60): ATP9A CASP6 CDKL3 CHST3 CLC CLDN19 CPAP CRBN CTSH DBP DHRS3 EIF2AK4 EMC6 ERAL1 ERN1 F3 FAM131C FLYWCH1 GTSE1 H2BC1 HDAC6 HMGCR ICA1L INSC INSL3 INSYN1 IRS1 KRT13 LRTM1 MAGT1 MAPKAPK5 MYOZ2 NCBP3 NDUFA5 OTUD3 PANX1 PLAUR PRDX3 PTCH2 R3HCC1L RBM20 RBPMS RIOK3 RORA RTEL1 SCN9A SHISAL2B SND1 SPTAN1 SQSTM1 ST3GAL2 STYK1 SULT2A1 TNFRSF8 TRIM21 VIL1 WNK1 ZMYM5 ZNF280A ZNF547
Column: 13058_2015_658_MOESM2_ESM.xls-IBCspecificTopHits-geneSymbol
Caption: correlation between 0.8 and 0.97 for all cell lines (Figure S1a in Additional file **2**)  Quality control studies of the shRNA screens. a Representative image showing the Pearson and Spearman correlation among the triplicates for T = 10 in the SUM149 cell line. b GO-term and KEGG-pathway analyses using genes commonly depleted in several cell lines (p <0.05 in >=3 cell lines, 2,555 genes) show enrichment of genes related to essential functions. c Essential genes depleted in our shRNA screen cell lines overlapped significantly with compiled screens across 72 cell lines and subtypes of cancer (Fisher’s exact test). (EPS 3172 kb)

Paper: PMC4672555
